Gene lists read by software from the paper's tables and supplementary files (Rummagene). Names were converted to human gene symbols, whatever the organism studied; row order is not kept.

Genes (15): CALM2, SNTA1, SCN4B, CALM1, SCN5A, KCNE2, KCNJ2, CACNA1C, KCNJ5, KCNQ1, CAV3, AKAP9, CALM3, KCNH2, ANK2
Column: fcvm-05-00106.nxml--LQTS_type
Caption: In Tables S**1**  Mutations observed in patients with both sinus bradycardia and LQTSaKCNQ1KCNH2SCN5AANK2KCNE1KCNE2KCNJ2CACNA1CCAV3SCN4BAKAP9SNTA1KCNJ5CALM1CALM2CALM3

Genes (16): CALM3, CALM2, SCN5A, ANK2, KCNJ5, CALM1, SCN4B, CAV3, SNTA1, KCNH2, KCNE2, AKAP9, KCNE1, CACNA1C, KCNJ2, KCNQ1
Column: fcvm-05-00106.nxml--Gene
Caption: In Tables S**1**  Mutations observed in patients with both sinus bradycardia and LQTSaKCNQ1KCNH2SCN5AANK2KCNE1KCNE2KCNJ2CACNA1CCAV3SCN4BAKAP9SNTA1KCNJ5CALM1CALM2CALM3

Paper: PMC6085426
